Paper: PMC6224328
Gene lists read by software from the paper's tables and supplementary files (Rummagene). Names were converted to human gene symbols, whatever the organism studied; row order is not kept.

Column: main.nxml--Group
Genes (6): BAG6, C6orf47, CLIC1, GPANK1, MSH5, PRB3
